Paper: PMC11033442
Source: Rummagene, which extracts columns of genes from supplementary tables. Genes are given as human symbols even where the study used another organism, and not in the table's order.

Column: fimmu-15-1337129.nxml-Table_1-Targets
Genes (5): RACK1, CCR2, CSF1R, STAT3, CD47
